Paper: PMC4783434
Source: Rummagene, which extracts columns of genes from supplementary tables. Genes are given as human symbols even where the study used another organism, and not in the table's order.

Column: gene201561x2.docx-0-Unnamed_0
Caption: Click here for additional data file
Genes (85): TCF7 TREH IL2RA MMEL1 STAT4 INAVA RMI2 TSFM DKKL1 TNFRSF1A SLC44A2 PXT1 IQGAP1 SLC2A4RG SLC9A8 PRDX5 VCAM1 IKZF1 DDAH1 TNFSF14 MAPK3 CYP27B1 ELMO1 NPEPPS JAZF1 MAF MAPK1 WWOX MANBA CD6 IQCB1 PLEK IL7R TAGAP BACH2 BCL10 IFI30 FOXP1 PHGDH CCR4 MYC ANKRD55 TRAF3 IKZF3 STAT3 ZC2HC1A BATF PLEKHG5 CARD11 ZMIZ1 TNFAIP3 TET2 NDFIP1 CYP24A1 AHI1 TIMMDC1 CXCR5 EVI5 IL12A FCRL1 HHEX AGBL2 CD86 CD40 CENPO CD58 LTBR SP140 SLAMF7 RGS1 GALC VMP1 TYK2 CLEC16A CD69 EOMES EPS15L1 CDH3 RGS14 CTSH IRF8 IL22RA2 MALT1 ZFP36L1 PITPNM2

Column: gene201561a.nxml--Gene
Caption: with two VDREs and 2 genes each with three or four VDREs; see Supplementary **Table 1**  Overview of the genes tested for vitamin D responsiveness in human CD4+ T cellsSP140STAT4RGS14TCF7TAGAPMYCIL2RACD5/ CD6dBATFSTAT3MALT1TYK2
Genes (11): SP140 STAT4 RGS14 IL2RA BATF MALT1 TAGAP MYC TYK2 STAT3 TCF7
